Source: Rummagene, which extracts columns of genes from supplementary tables. Genes are given as human symbols even where the study used another organism, and not in the table's order.

Genes (7): CCL2, GAPDH, CCL3, ICAM1, TJP1, IL6, MMP9
Column: ad-10-5-964.nxml--Gene_names
Caption: served as a reference gene. The primers used in our study are listed in **Table 1**  Primers used in the studyIL-1βiNOSIL-6CCL2CCL3IFN-γTNFαMMP-9ZO-1PAR-1ICAM-1GAPDH

Paper: PMC6764730
